Paper: PMC7023486
Source: Rummagene, which extracts columns of genes from supplementary tables. Genes are given as human symbols even where the study used another organism, and not in the table's order.

Column: animals-10-00070.nxml--Treatments
Caption: challenge, 4–6 weeks (2 weeks after the challenge) and 0–6 weeks (within the experiment) (**Table 2**)  Growth performance (±SD) for experimental groups before and post SE experimental challengeBody weight Gain (g)/birdWeeks of Age0–4 (BC) *G1G2G3G4G5G6G7G8
Genes (6): BAG6, C6orf47, CLIC1, GPANK1, MSH5, PRB3
